Paper: PMC5574905
Source: Rummagene, which extracts columns of genes from supplementary tables. Genes are given as human symbols even where the study used another organism, and not in the table's order.

Column: 41598_2017_10277_MOESM1_ESM.xls-TS1-Unnamed_1
Caption: 189 genes were differentially-expressed in early and late myopia induction conditions, respectively (Supplementary Table **S1**)  Supplementary Tables S1-S7
Genes (210): CFD, HBE1, FGFR3, KLF2, MDK, ALDH1A2, COMMD4, MRPL54, NEU4, IGFBP4, OGN, SYDE1, RBBP7, PDE6B, DMBT1, MYH13, COL3A1, RSPH9, MXRA5, DIO2, EGLN3, BMP2, PDK4, FAM43A, MLANA, VCAM1, FHIP1B, CDC14A, USP43, TMEM167B, RNPEP, CLDN5, BMP7, NPR3, WNT9A, CD180, PTGDS, CLCA2, C1S, GLRA2, IL33R, DCN, TAGLN, PHLDA2, SLC6A2, PASK, CMPK2, ANGPTL7, SLC40A1, DPH1, XDH, GTSF1, AGT, ECT2, GJA3, SEMA4B, GIT1, SPTSSB, PMEL, CPA6, SYNE1, MYL2, FAM204A, GSTA3, MRPL2, FOXD1, CCDC127, MGP, FZD8, PROS1, FGFR2, GFRA1, MRPS21, ID1, FBN3, NOG, MYL3, CCN2, C1QB, MRPL17, PTX3, WDR64, CALCA, GCG, CD99, SFRP4, SUSD1, SLC16A12, PDE3A, SHC4, EFCAB11, HIC1, EDNRB, ADTRP, KLF10, VWF, SELE, BCL2L13, SRL, SYT15, GLTP, HCK, CGN, RPS28, CKMT1A, RNF207, BFSP1, EMC4, MYOZ2, IL15, ACTC1, THBS4, LUM, CD5, CLTRN, FBXL2, DUSP4, COL14A1, TNNT3, CYP26A1, MMP2, KCNA2, FOXC2, APOA1, FZD2, PADI3, JTB, LYVE1, PITX1, CRYBB2, RBP1, NT5C2, HSPB2, STK16, EGR1, TGM2, TNNC2, MRPL24, SYTL2, KCNE2, CHAT, CYTL1, COL6A2, HOPX, VIP, IL1R1, THRB, GPX1, LRRC32, GUCA1C, B2M, MYOM3, RBM41, TTR, GRIN2A, RARRES1, RERGL, LAMTOR2, GPNMB, KCNS1, SMPX, VSTM4, MT4, CDH5, C3AR1, SYT9, TACSTD2, SERPINE3, NMNAT3, MASP1, RPS26, CSRP1, MYBPC3, BCO1, NDUFS5, STOM, CLEC3B, COL6A3, JCHAIN, OTUB1, HPGDS, AANAT, NSDHL, PRCP, MVP, CKMT2, COL9A1, GABRR3, GRK7, BMP3, RUBCNL, COCH, MAB21L2, TF, LYZ, KCNJ13, TACR3, SOD3, HSPB1, PRKG2, TES, HTRA3, CA4, MYL1, ADM, COL4A2, OLFML2B, LY86, DUSP23, FAP

Column: 41598_2017_10277_MOESM1_ESM.xls-TS2-Unnamed_1
Caption: 189 genes were differentially-expressed in early and late myopia induction conditions, respectively (Supplementary Table **S1**)  Supplementary Tables S1-S7
Genes (156): RPS28, FOXC2, PLEKHG5, CHAT, GSTA3, ANKRD13B, IGSF9, ARHGDIG, NUF2, MYL1, GPX1, COL14A1, OTUB1, MGP, TNNT3, HNMT, PTGDS, FUS, MLANA, TNNI1, RPS26, DOCK8, C1QA, MYH13, RSPO3, RGR, LMTK1, SLC38A4, ID1, SHQ1, NID2, CYP26A1, APC2, H2AZ2, SMARCA4, SRL, PITX1, TF, PLP1, COL3A1, WDR64, RDH5, LXN, PTX3, HAS2, LAMTOR2, CGN, SERPING1, STK16, VIP, MYL3, TRIM3, SLC6A8, TAGLN, SPIRE2, CHRDL1, DCTN2, SPARCL1, GIT1, LY86, DPF3, CASQ2, SP1, TNNI2, TYRP1, TUBB, MRPL2, HCK, GFRA1, FHIP1B, CHRD, TES, VCAN, MXRA5, OGN, SFRP4, HPGDS, DCT, AANAT, CLDN11, LHX3, FCGBP, CALD1, SYNPO, DCN, AGMO, DUSP4, PDE3A, MYBPC3, LRRC32, MYL2, FZD8, CA14, GPNMB, APOA1, ATP1B4, LMOD2, LOXL1, RPLP1, CALCA, GPRC5C, WNT9A, ARPC1B, CLDN5, C1QTNF5, CRP, ZNF513, HSPB1, BCAR1, CA4, FAM204A, MYOM3, FBN3, NHSL3, CYTL1, QSOX1, NINJ2, NOG, JTB, SDK2, C7, DGUOK, CFD, COL6A2, GNAT2, TM4SF19, LAMB1, MRPS21, IL15, RDH8, IGFBP4, MYH7B, MASP1, PHTF2, F10, TEPSIN, TP53I3, HIC1, MYOM1, MYOZ2, B2M, MKNK2, NPR3, EGR1, WFIKKN2, KANSL2, MYH15, PMEL, IRX6, MT4, JCHAIN, FAM43A, BMP2, CDC14A, FPGS, TIMM50

Column: 41598_2017_10277_MOESM1_ESM.xls-TS3-Unnamed_1
Caption: 189 genes were differentially-expressed in early and late myopia induction conditions, respectively (Supplementary Table **S1**)  Supplementary Tables S1-S7
Genes (86): SYNPO, OGN, CYP26A1, CKMT2, PHPT1, BMP3, CRB2, LMNB1, ENTREP1, SLC25A12, CRYBB2, CLEC3B, QTMAN, SEMA7A, CCSER2, SLC6A1, PDE6C, MZT1, HNRNPA2B1, HNRNPA3, APOA1, IARS2, NAPB, DLG5, ZBTB38, HNRNPU, OSBPL6, ZNF518B, TFAM, KCNMA1, GDI2, DENND1A, CAMKK1, EIF4E2, RPS26, KCNJ13, ALDH1A2, CDC42, PRKG2, RDH5, SFRP4, PXYLP1, NF1, GMFB, ADCY2, PDIA3, ANGPTL7, GRIA4, HSPB1, TPM3, TNIP1, EPRS1, SOD3, LYPLAL1, RUVBL1, EXOC6, SNX7, CACNA1D, RASA2, BMP2, XKR4, PAG1, PDE11A, COL14A1, STARD3NL, MASP1, KATNBL1, TF, ACTC1, CACNA2D3, RBM22, PMEL, PIBF1, ORMDL2, ASPA, RGR, ZFAND1, GRK7, NRAP, NRXN1, COG3, COL8A1, PPM1A, NDUFS6, UTP11, PDSS2

Column: 41598_2017_10277_MOESM1_ESM.xls-TS3-Unnamed_3
Caption: 189 genes were differentially-expressed in early and late myopia induction conditions, respectively (Supplementary Table **S1**)  Supplementary Tables S1-S7
Genes (88): OSBPL6, TF, PAG1, HSPB1, CACNA2D3, CDC42, MYH8, LMNB1, ZNF518B, TPM3, PDSS2, STARD3NL, ADCY2, PDIA3, SNX7, PIBF1, COG3, CLEC3B, HNRNPU, SFRP4, CACNA1D, PDE11A, DLG5, SLC25A12, GMFB, CYP26A1, ORMDL2, NF1, GRK7, CAMKK1, ZBTB38, ALDH1A2, NCBP3, NAPB, QTMAN, KCNJ13, RPS26, ACTC1, PHPT1, CKMT2, BMP2, CRB2, UTP11, IARS2, SOD3, PDE6C, MASP1, HNRNPA3, RGR, XKR4, CCSER2, EPRS1, NRAP, PPM1A, KATNBL1, SLC6A1, TFAM, TNIP1, MZT1, RDH5, NDUFS6, GRIA4, GDI2, EIF4E2, CRYBB2, PMEL, EXOC6, DENND1A, APOA1, ASPA, BMP3, RBM22, SYNPO, ANGPTL7, COL14A1, PXYLP1, ENTREP1, OGN, KCNMA1, LYPLAL1, RASA2, COL8A1, RUVBL1, ZFAND1, SEMA7A, PRKG2, NRXN1, HNRNPA2B1

Column: 41598_2017_10277_MOESM1_ESM.xls-TS6-Unnamed_2
Caption: 189 genes were differentially-expressed in early and late myopia induction conditions, respectively (Supplementary Table **S1**)  Supplementary Tables S1-S7
Genes (22): TES, MMP7, DCN, TGFB2, MMP2, TGFB1, ACTN1, MMP3, C1QA, PTX3, IGF2, BMP2, MYOZ2, INS, MASP1, MBL2, FGF2, COL2A1, FCN1, FCN2, CDC14A, PPP3CA

Column: 41598_2017_10277_MOESM1_ESM.xls-TS7-Supplementary_Table_S7_ConsensusPathDB_Induced_Network_Module_output_for_growth-specific_genes
Caption: 189 genes were differentially-expressed in early and late myopia induction conditions, respectively (Supplementary Table **S1**)  Supplementary Tables S1-S7
Genes (12): TES, TGFB2, BMP2, TGFB1, DCN, MMP7, LY86, FCN2, MYOZ2, CDC14A, PTX3, MASP1

Column: 41598_2017_10277_MOESM1_ESM.xls-TS7-Unnamed_3
Caption: 189 genes were differentially-expressed in early and late myopia induction conditions, respectively (Supplementary Table **S1**)  Supplementary Tables S1-S7
Genes (14): PPP3CA, MMP3, CDC14A, MBL2, LY86, FCN1, FCN2, DCN, ACTN1, MMP7, C1QA, TGFB1, TES, TGFB2
